Paper: PMC5506030
Gene lists read by software from the paper's tables and supplementary files (Rummagene). Names were converted to human gene symbols, whatever the organism studied; row order is not kept.

Column: 41598_2017_Article_4336.nxml--Gene_name
Caption: these 7 DEGs were in agreement with our RNA-seq findings. As shown in Table **6**  Validation of RNA-seq results using quantitative RT-PCRAPOEC7CYP17A1GJA1C4BPASULT1C3ACP5
Genes (7): ACP5, APOE, C4BPA, C7, CYP17A1, GJA1, SULT1C3
